Paper: PMC5059623
Gene lists read by software from the paper's tables and supplementary files (Rummagene). Names were converted to human gene symbols, whatever the organism studied; row order is not kept.

Column: srep34841-s2.xls-FP60-symbol
Caption: Supplementary Data S1
Genes (109): A1CF, ADGRB1, ANTKMT, AQR, ARHGAP10, ARHGAP26, ARPP21, ATP2B4, ATP6V0A2, BRCA2, CA6, CD248, CDC7, CDK12, CEP76, CHAT, CHD1, CHD2, CHD4, CHRNB4, CLPTM1, CTNNA2, DBR1, DDX47, DVL2, ECE2, EXT2, GAB2, GBP3, GPX1, GRIA2, GRIK1, GRIP2, HDAC6, HIPK1, HOOK2, HTT, IDH1, IL6ST, IRF3, KIF1A, KMT2C, LAMA1, LAMA2, LILRA4, LRP1B, LRP4, MCM4, MMP12, MST1R, MTCL1, MTTP, MUC16, MYO3A, NDST1, NEB, NLRP1, NLRP13, NLRP3, NLRP4, NLRP9, NOD1, NTM, OC90, P3H4, PCMTD2, PGLYRP2, PGLYRP3, PIK3CA, PLD1, PLIN3, PPP4R1, PRRC2A, PTGS2, PYCARD, RABEPK, RALYL, RBKS, RBM5, RIMBP2, ROR2, RPL11, SEC22B, SEMA3E, SLC4A1, SLC4A3, SLC8A3, SMAD4, SP3, SPEG, SPTA1, SRCAP, SRSF2, SSRP1, SVEP1, TACR3, TBCD, TECPR1, TFAP2B, TNKS, TNS1, TP53, TRPC6, UNC13C, USH1G, XYLB, ZIC1, ZMYM3, ZNF536

Column: srep34841-s2.xls-GHIASSIAN-symbol
Caption: Supplementary Data S1
Genes (117): A1CF, ADGRB1, AHNAK2, AQR, ARFGAP3, ARHGAP10, ASPH, ATP2B4, ATP6V0A2, BRCA2, C19orf47, CA2, CDC7, CDK12, CEP76, CHAT, CHD1, CHD2, CHD4, CHRNB4, CNTN6, CNTROB, COQ8A, CTNNA2, DDX47, DLL3, DLL4, DVL2, EXT2, FAT2, GAB2, GBP3, GPX1, GRHL2, GRHL3, GRIA2, GRIK1, GRIP2, HDAC6, HIPK1, HOOK2, HTT, IDH1, IL21, IL21R, IL6ST, IRF3, ITPR3, KIF1A, KLHDC4, KMT2C, LAMA1, LAMA2, LRP1B, LRP4, MCM4, MMP12, MSLN, MST1R, MTCL1, MTTP, MUC16, MYH13, MYO3A, NALCN, NEB, NLRP1, NLRP4, NOD1, NTM, NYNRIN, P3H4, PIGQ, PIK3CA, PLIN3, PPP4R1, PRRC2A, PTGS2, PYCARD, RALYL, RBKS, RBM5, RIMBP2, RNF149, ROR2, RPL11, RXFP1, SEC22B, SLC4A1, SLC4A3, SLC8A3, SMAD4, SP3, SPEG, SPTA1, SRCAP, SRFBP1, SRSF2, SSRP1, SVEP1, TBCD, TECPR1, TFAP2B, TINAG, TNKS, TNS1, TP53, TRDN, TRPC6, USH1G, USH2A, YIPF6, ZFP28, ZIC1, ZMYM3, ZNF208, ZNF536

Column: srep34841-s2.xls-HI-symbol
Caption: Supplementary Data S1
Genes (231): A1CF, ACTG1, ACY3, ADAM15, ADGRB1, AGTR1, AHNAK2, ANXA2, AP1S3, APPBP2, APPL1, AQR, ARHGAP10, ARHGAP26, ARHGDIA, ARHGEF11, ARHGEF2, ARL1, ASPH, ATF4, ATP2B4, ATP6V0A2, ATP7B, AXL, BABAM2, BACE1, BANP, BARD1, BBS9, BCL11A, BCL2L13, BCL9, BRCA2, BSCL2, BTK, BTLA, C19orf47, C1orf116, CACNB4, CAP2, CCDC92, CCNL2, CDC6, CDC7, CDK12, CEP126, CEP76, CHD1, CHD2, CHD4, CHERP, CKAP5, CNTROB, COQ8A, CREBBP, CTDSP1, DDX47, DHFR, DRD3, DSC3, DVL2, DYNLT1, EED, ELN, ENOX1, EPHB1, ERC1, ERCC2, ESR1, EXT2, FBLN5, FIBP, GAB2, GALNT5, GBP3, GGA1, GOLGA4, GPX1, GRHL1, GRHL2, GRHL3, GRIA2, GRIK1, HDAC6, HDAC9, HECW1, HIPK1, HOMEZ, HOOK2, HSPA9, HTR2C, HTT, IBTK, IGF1R, IL13RA1, IL6ST, IRF3, IRS1, ITGB4, ITPR3, KLC2, KLHDC4, KMT2C, LAMA2, LHX2, LRP4, MAML1, MAP1S, MAPK8IP3, MBD4, MCM4, MEF2C, MEFV, MEOX2, MIS12, MLH1, MRPL15, MST1R, MTERF4, MTREX, MYO18B, MYO1E, NALCN, NCF2, NCOA6, NDC80, NEB, NIN, NIPBL, NLRP3, NOD1, NOL8, NOP2, NOTCH2, NPLOC4, NR2F1, NTM, NTRK1, NYNRIN, OGT, PARP1, PARP4, PEX2, PGBD1, PGR, PIK3CA, PKN3, PKP2, PLD1, PLEC, PLEKHA2, PLIN3, POC5, POLR2A, POU4F1, PPARG, PRDM14, PRKX, PRPF4, PRRC2A, PSMC5, PSMD5, PTCD3, PTEN, PYCARD, QKI, RAC2, RAD17, RAD18, RALYL, RBM5, RHOB, ROR2, RPL11, RPP25L, RPS6KA1, RUNDC3A, RUNX1T1, RUVBL2, SEC16B, SGSM1, SGTA, SLC4A1, SMAD4, SMAD6, SMARCB1, SNAP25, SNRNP27, SNRPD2, SP3, SPEG, SPTA1, SRCAP, SRSF2, SSRP1, SYT9, TACC1, TACC2, TEAD2, TEAD3, TEK, TET2, TFAP2B, TGFB2, TGFBR3, THAP1, THAP12, TLN1, TMED9, TNFRSF13B, TNFRSF6B, TNKS, TP53, TP53BP2, TRAF2, TRIM43, TRPC6, TTC1, U2SURP, UNC13B, USH1G, USP24, USP6, VDAC1, VPS33B, WDFY3, YIPF6, ZBTB44, ZNF208, ZNF24, ZNF638

Column: srep34841-s2.xls-NCBI-symbol
Caption: Supplementary Data S1
Genes (117): A1CF, ABCA13, ABCA5, AHNAK2, ANKRD30A, AQR, ARFGAP3, ARFGEF3, ARHGAP10, ARPP21, ATP2B4, ATP6V0A2, BRCA2, CD248, CDC7, CDK12, CEP76, CHAT, CHD1, CHD2, CHD4, CHRNB4, CLPTM1, CNTROB, COQ8A, CTNNA2, DBR1, DDX47, DUS3L, DVL2, EXT2, FAT3, GAB2, GAS2L2, GBP3, GPX1, GRIA2, GRIK1, GRIP2, GUCY2F, HDAC6, HIPK1, HOOK2, HTT, IDH1, IL6ST, IRF3, KIF1A, KMT2C, LAMA1, LAMA2, LRP1B, LRP4, MCM4, MMP12, MROH5, MST1R, MTCL1, MTTP, MUC16, MYH13, MYH7B, MYO3A, NALCN, NEB, NLRP1, NLRP4, NOD1, NTM, NYNRIN, OC90, P3H4, PIGQ, PIK3CA, PLIN3, PPP4R1, PRRC2A, PTGS2, RALYL, RBKS, RBM5, RIMBP2, RNF149, ROR2, RPL11, RXFP1, SEC22B, SLC4A1, SLC4A3, SLC8A3, SMAD4, SP3, SPEG, SPTA1, SRCAP, SRFBP1, SRSF2, SSRP1, SVEP1, TBC1D2, TBCD, TECPR1, TFAP2B, TINAG, TNKS, TNS1, TP53, TPTE, TRPC6, TTLL11, USH1G, USH2A, ZFP28, ZIC1, ZMYM3, ZNF208, ZNF536

Column: srep34841-s2.xls-STRING-symbol
Caption: Supplementary Data S1
Genes (126): A1CF, ABCA5, ADGRB1, ANO4, ANXA13, ARFGAP3, ARFGEF3, ARHGAP10, ARMC1, ARPP21, ATP2B4, ATP6V0A2, ATP8B4, BPIFB1, BRCA2, BSCL2, CA10, CA6, CD248, CDC7, CDK12, CEP76, CHAT, CHD1, CHD2, CHD4, CHRNB4, CLPTM1, CNTN6, CNTNAP5, CNTROB, COL22A1, COQ7, COQ8A, DBR1, DDX47, DHX40, DLL3, DPY19L2, DUS3L, DVL2, EFCAB7, ENOX1, EXT2, EYS, FAT2, GAB2, GABRR1, GABRR2, GBP3, GRIK1, HDAC6, HIPK1, HOOK2, HTT, IDH1, KIF1A, KMT2C, KRTAP27-1, LAMA1, LAMA2, LRP1B, LRP4, MCM4, MEFV, MST1R, MTCL1, MUC16, MUC17, MYH13, MYH7B, MYO3A, NALCN, NEB, NLRP13, NLRP4, NLRP9, NOD1, NTN5, OC90, OR52A1, OTOL1, OTOP1, PATE2, PGBD1, PIGQ, PIK3CA, PLIN3, PON2, PPP4R1, PRRC2A, PTGS2, RALYL, RBM5, RIMBP2, RNF149, ROR2, RPL11, RTN4, RUNDC3A, SLC4A1, SLC4A3, SLC8A3, SMAD4, SNX32, SP3, SRCAP, SRFBP1, SRSF2, SSRP1, SYCP2, TAAR5, TECPR1, TFAP2B, THAP12, TINAG, TNKS, TNS1, TP53, TRAPPC11, TRPC6, TRPS1, UNC79, USH2A, ZIC1, ZMYM3

Column: srep34841.nxml--Symbol
Caption: cited in the literature of PRAD, some of which were specifically prioritised using networks (**Table 2**)  Ranking of module genes with the highest occurrence in the literature of PRADΔSTP53PIK3CABIRC5PTGS2EZH2CDK2CDK1BRCA2E2F1CCNB1CC-2SERPINB5CBX2SMAD4MEFVHDAC6CHD1TRPS1IDH1MST1R
Genes (19): BIRC5, BRCA2, CBX2, CCNB1, CDK1, CDK2, CHD1, E2F1, EZH2, HDAC6, IDH1, MEFV, MST1R, PIK3CA, PTGS2, SERPINB5, SMAD4, TP53, TRPS1

Column: srep34841-s3.xls-FP60-symbol
Caption: Supplementary Data S2
Genes (100): ANLN, ASF1B, ASPM, AURKA, AURKB, BIRC5, BUB1, BUB1B, CCNA2, CCNB2, CCNE2, CDC20, CDC45, CDC6, CDCA2, CDCA3, CDCA5, CDCA8, CDK1, CDKN3, CENPA, CENPE, CENPF, CENPK, CENPM, CENPN, CENPU, CEP55, CKAP2L, CKS1B, CKS2, DLGAP5, DTL, E2F1, E2F8, ERCC6L, ESPL1, EXO1, EZH2, FOXM1, GINS1, GTSE1, HJURP, HMGB2, HMMR, KIF11, KIF14, KIF15, KIF18A, KIF20A, KIF23, KIF2C, KIF4A, KIFC1, KPNA2, LMNB1, MAD2L1, MCM10, MELK, MYBL2, NCAPG, NCAPH, NDC80, NEK2, NUF2, NUSAP1, OIP5, ORC6, PBK, PCLAF, PIMREG, PKMYT1, PLK1, PRC1, PTTG1, RACGAP1, RAD51AP1, RAD54L, RNASEH2A, RRM2, SACK1D, SHCBP1, SKA3, SMC2, SMC4, SPAG5, SPC25, STIL, TACC3, TK1, TOP2A, TPX2, TRIP13, TROAP, TTK, UBE2C, UBE2T, UHRF1, ZNF367, ZWINT

Column: srep34841-s3.xls-GHIASSIAN-symbol
Caption: Supplementary Data S2
Genes (347): ABAT, ABHD4, ACOX2, ACP3, ACTG2, ADRA1A, ADRA1D, ADRA2C, AIDA, AKAP19, AKAP3, AKAP7, ALDH1A2, ALDH3A1, AMT, ANGPTL1, ANLN, ANPEP, APLNR, APOBEC3C, ARHGEF39, ARK2C, ASF1B, ASPM, ATCAY, ATP1A2, AURKA, AURKB, AZGP1, B3GNT3, BCAS1, BCL2L14, BGN, BIRC5, BMI1, BMP1, BMP6, BMPER, BTRC, BUB1, BUB1B, C19orf47, C2, C4B_2, CA2, CACNB4, CBX2, CBX8, CCBE1, CCDC60, CCNA2, CCNB2, CCNE1, CCNE2, CD177, CDC20, CDC25C, CDC42EP4, CDC42EP5, CDC45, CDC6, CDCA3, CDCA5, CDCA8, CDK1, CDK2, CDK3, CDK4, CDKN2C, CDKN3, CEACAM1, CEACAM5, CENPA, CENPB, CENPC, CENPE, CENPF, CENPH, CENPI, CENPK, CENPL, CENPU, CEP55, CFB, CHP2, CHRM1, CHRNA2, CHRNB2, CHST1, CIT, CKS2, CLIC6, COL10A1, COL1A1, COL23A1, COL3A1, COL4A6, COL5A2, COL8A1, COMMD3-BMI1, CPAMD8, CPXM1, CRACR2A, CSPG5, CTNNAL1, CYP27A1, CYP4B1, DEGS1, DEUP1, DGLUCY, DIAPH3, DIRAS2, DLGAP5, DLK2, DNMT3B, DPP4, DPT, DRD1, DTL, DUOX1, DUOX2, E2F1, E2F7, E2F8, EFCAB6, ELAPOR1, EPHB6, EPHX2, ERCC6L, ERO1B, ESPL1, EXO1, EZH2, F2R, FAIM2, FAM107A, FAM111B, FANCA, FAP, FGFBP1, FGFR2, FLNC, FMOD, FOXA3, FOXM1, FOXS1, GALNT5, GGACT, GINS1, GINS2, GINS3, GINS4, GJB3, GPX2, GPX3, GTSE1, HAUS1, HCN1, HCN3, HCN4, HES6, HIF3A, HJURP, HMGB2, HMMR, HOXB1, HOXD11, HSPB6, HSPB8, IGFBP3, INCENP, IQGAP3, ITGA11, ITPRIPL1, JPH4, KCNB1, KCNQ5, KCTD14, KIF15, KIF18A, KIF20A, KIF23, KIF2C, KIF4A, KIFC1, KLK10, KPNA2, KRT15, KRT4, KRT5, KY, LAMB3, LMNB1, LONRF3, LPL, LSAMP, LURAP1, MAD2L1, MARCHF10, MATN3, MCM10, MCM2, MELK, MINDY1, MMP11, MS4A3, MT1F, MT1G, MT1H, MTERF3, MUC4, MYBL2, MYH11, MYOCD, NCAPD2, NCAPG, NCAPH, NEK2, NEO1, NINL, NIPSNAP3A, NMS, NMU, NMUR1, NRG2, NTF4, NTM, NTRK3, NUF2, NUSAP1, ODF2L, OIP5, ORC6, P2RX1, P2RX2, P2RX3, P4HB, PARP1, PBK, PCDH8, PCLAF, PCYT1B, PDE6B, PEBP4, PGM5, PIMREG, PIPOX, PKMYT1, PKNOX2, PLAAT5, PLK1, PLPPR4, POLQ, PPARGC1A, PPP1R1B, PRC1, PRIMA1, PRSS21, PSMA3, PTGDS, PTPRS, PTTG1, PYGM, RACGAP1, RAD54B, RAD54L, RAI14, RASD2, RING1, RMI2, RND2, RNF2, RRM2, RSPO2, S100A14, S100A16, SACK1D, SATB1, SCGB1A1, SCN2B, SEMA4G, SEPTIN7, SERP2, SERPINB5, SERPINF2, SH2D3A, SH3RF2, SHBG, SHCBP1, SLC18A2, SLC22A3, SLC22A4, SLC2A4, SMARCA5, SMC2, SMC4, SMOC1, SOHLH2, SOX15, SP8, SPA17, SPAG5, SPARC, SPATA18, SPC25, SPIB, SRPX, ST6GAL1, ST6GALNAC2, STAC, STAT6, STMN1, STMN2, SYNM, SYT16, SYT6, TACC3, TCEAL2, TENT5B, THY1, TINCR, TK1, TMEFF1, TNS4, TOP2A, TP53, TP63, TPX2, TRIM29, TRIP13, TROAP, TRPC4, TRPV4, TXNDC11, UBE2C, UBE2T, UBXN10, UHRF1, VANGL2, VSNL1, WDR11, WDR62, WFDC2, WNK4, XRCC1, ZNF334, ZNF662

Column: srep34841-s3.xls-HI-symbol
Caption: Supplementary Data S2
Genes (305): ACTC1, AIDA, AKAP19, AKAP3, AKAP4, AKAP7, ALOX12, ANLN, APOBEC3C, ARF3, ARHGEF39, ARIH2, ASF1B, ATCAY, ATP13A2, AURKA, AURKAIP1, AURKB, BCAS1, BCL2L14, BIRC5, BUB1, BUB1B, BUB3, C19orf47, CA2, CACNB4, CARTPT, CBX2, CCBE1, CCDC60, CCK, CCKBR, CCNA2, CCNB1, CCNB2, CCNE1, CCNE2, CDC20, CDC25C, CDC42EP4, CDC45, CDC6, CDCA3, CDCA8, CDIN1, CDK1, CDK2, CDK3, CDKN1B, CDKN2C, CDKN3, CEACAM1, CEACAM5, CEACAM6, CEACAM7, CEACAM8, CENPA, CENPE, CENPF, CENPK, CENPU, CEP55, CEP70, CHST1, CIT, CKS2, CLIC6, COL10A1, COL1A1, COL23A1, COL8A1, CRACR2A, CSNK1E, CSPG5, CTNNAL1, CUBN, DEUP1, DGLUCY, DIAPH2, DIAPH3, DLGAP1, DLGAP5, DNAJA1, DNMT3B, DNMT3L, DRD3, DTNA, DYRK2, E2F1, E2F3, EFCAB6, ELOA2, EPHB6, ERCC6L, EXO1, EXT2, EZH2, F2R, FAM107A, FAM111B, FANCA, FBXO32, FBXO5, FBXW7, FGF10, FGF2, FGFBP1, FGFR2, FLNC, FN1, FOXS1, GALNT5, GAST, GGACT, GINS1, GINS3, GINS4, GOLGA2, GPR50, GPX3, H4C9, HAUS1, HCFC1, HES6, HJURP, HMG20B, HMGB2, HMMR, HSPB6, HSPB8, HSPG2, IGFBP3, IL4R, INCENP, IQGAP3, ITPR2, ITPR3, ITPRIPL1, KCNB1, KCNG4, KCNV2, KCTD14, KIF15, KIF20A, KIF23, KIF2C, KIF4A, KIZ, KLHL2, KLHL6, KPNA2, KRT13, KRT14, KRT15, KRT4, KRT40, KRT5, KY, LDB3, LMNA, LMNB1, LONRF3, LSAMP, LURAP1, MAD2L1, MAGEA4, MAP7, MARCHF10, MATN3, MCM10, MCM2, MCM7, MINDY1, MS4A3, MT1A, MT1F, MT1G, MT1H, MTERF3, MYBL2, MYOCD, NCAPG, NEGR1, NEK2, NEO1, NINL, NIPSNAP3A, NOP2, NTM, NUF2, NUP133, NUSAP1, OFD1, OIP5, ORC2, ORC3, ORC4, ORC5, ORC6, OXSR1, PARK7, PBK, PCLAF, PCNA, PIMREG, PKMYT1, PKNOX1, PLAAT5, PLK1, POU2F2, PPARGC1A, PPP1R1A, PPP1R1B, PRC1, PRSS21, PSMA3, PTGDS, PTPRS, PTTG1, PYGM, RACGAP1, RAD54B, RAD54L, RAI14, RASA1, RHOB, RND2, ROPN1, RPS10, RRM1, RRM2, S100A14, S100A16, SACK1D, SATB1, SCGB1A1, SCUBE3, SEMA4G, SERP2, SERPINB5, SESTD1, SGO1, SGO2, SH3RF2, SHCBP1, SKA3, SKP1, SLC22A4, SLC26A6, SLC26A8, SLC2A4, SMOC1, SOHLH2, SOX15, SPA17, SPAG5, SPATC1, SPINK7, STAC, STAT6, STING1, STK39, STMN1, STMN2, SYNM, SYT16, SYT6, TACC3, TCF4, TENT5B, TF, TGFBR2, TICRR, TINCR, TK1, TLK2, TMPO, TOP2A, TOPBP1, TP63, TPX2, TRIM29, TRIM37, TRIOBP, TRIP13, TROAP, TRPC1, TRPC4, TRPC5, TRPV4, TSC22D4, UBE2C, UBE2T, UHRF1, UHRF2, URB2, VSNL1, WDR6, WDR62, WNK4, ZNF334, ZNF622, ZNF662, ZUP1

Column: srep34841-s3.xls-NCBI-symbol
Caption: Supplementary Data S2
Genes (99): ABHD4, ACP3, AIDA, ASPM, ATP1A2, AURKA, AURKB, AZGP1, BIRC5, BUB1B, CCNA2, CCNB2, CCNE1, CDC20, CDC42EP4, CDC6, CDHR1, CDK1, CENPA, CENPE, CENPF, CEP55, CHRM1, CHRNA2, CHST1, CIT, CKS2, CTNNAL1, DEGS1, DGLUCY, DLGAP5, DNMT3B, DONSON, DSC3, DUOX1, DUOX2, E2F1, EFCAB6, EPHX2, ERCC6L, ERO1B, ESPL1, EZH2, FAM107A, FOXM1, HCN3, HMGB2, HPDL, INKA2, KIF20A, KIF23, KIF4A, LMNB1, LSAMP, MAD2L1, MARCO, MCM10, MINDY1, MT1F, MTERF3, NCAPG, NCAPH, NEO1, NINL, NTM, NUF2, NUSAP1, ORC6, P2RX1, P2RX2, P2RX3, PKMYT1, PKNOX2, PLEK2, PLK1, PRC1, PROM1, PTPRS, PTTG1, RACGAP1, RAD54B, RAI14, RMI2, RND2, SCGB3A1, SLC18A2, SMC4, SRPX, STAT6, STMN1, TACC3, TCEAL2, TICRR, TINCR, TK1, TPO, TPX2, TRIP13, UHRF1

Column: srep34841-s3.xls-STRING-symbol
Caption: Supplementary Data S2
Genes (177): ABAT, ABHD4, AKAP3, ANLN, ANO4, ASF1B, ASPM, ASPN, AURKA, AURKB, AURKC, BCAS1, BCL2L14, BGN, BIRC5, BUB1, BUB1B, CACNB4, CAPN6, CBX2, CCDC54, CCNA2, CCNB1, CCNB2, CCNDBP1, CCNE1, CCNE2, CDC20, CDC25C, CDC42EP4, CDC45, CDCA2, CDCA5, CDCA8, CDK1, CDK2, CDKN3, CENPA, CENPE, CENPF, CENPI, CEP55, CHRM1, CHRNA2, CIMAP3, CIT, CKAP5, CKS2, CLASP1, CLASP2, COL1A1, COL23A1, COL3A1, COL4A6, COL5A2, CRACR2A, CTNNAL1, DEGS1, DGLUCY, DLGAP5, DNMT3B, DONSON, DUOX1, E2F1, E2F7, EFCAB6, ELAPOR1, ERCC6L, ERO1B, ESCO2, ESPL1, EXO1, EZH2, F2R, FAM111B, FAM131C, FANCA, FAP, FERMT1, FOXM1, GCNT2, GDE1, GINS1, GTSE1, HCN3, HJURP, HMMR, INCENP, IQGAP3, ITGB3BP, KIF11, KIF14, KIF15, KIF18A, KIF20A, KIF23, KIF2C, KIF4A, KIFC1, KNTC1, KPNA2, LMNB1, MAP7D1, MATN3, MELK, MINDY1, MIS12, MTERF1, MTERF2, MTERF3, MYBL2, NCAPG, NCAPH, NDEL1, NEK2, NEO1, NINL, NUF2, OIP5, ORC6, PBK, PDIA2, PDS5A, PKMYT1, PKNOX2, PLK1, POLQ, PPP1R1A, PRC1, PTPRS, PTTG1, PYGM, RACGAP1, RAD21, RAD54B, RAD54L, RANGAP1, RASD2, RHBDL3, RMI2, SACK1D, SATB1, SERP2, SERPINB5, SH2D3A, SH3RF2, SHCBP1, SKA3, SLC17A8, SLC2A4, SMC3, SMC4, SPAG5, SPARC, SPATA18, SPC25, STAG2, STAT6, TACC3, TICRR, TK1, TMEM35A, TOP2A, TP53, TPX2, TRIM29, TRIP13, TROAP, TSPAN1, UBC, UBE2C, UBE2T, USB1, VSNL1, WDR62, ZNF334, ZW10
